Paper: PMC13382984
Gene lists read by software from the paper's tables and supplementary files (Rummagene). Names were converted to human gene symbols, whatever the organism studied; row order is not kept.

Column: v1.xml-Table_1-Protein
Genes (19): ADAD2, AGO2, ASZ1, CELF1, DDX25, DDX4, MAEL, NANOS1, PIWIL1, PIWIL2, PIWIL4, PRKRA, RNF17, STK31, TDRD1, TDRD6, TDRD7, TDRKH, UHRF1
